Gene lists read by software from the paper's tables and supplementary files (Rummagene). Names were converted to human gene symbols, whatever the organism studied; row order is not kept.

Genes (28): DDX3X HINT1 RANGAP1 KHSRP G3BP1 EEF1B2 PARP1 CDV3 TAGLN2 FKBP4 NAA50 SND1 HNRNPM TLN1 DHX9 TAF15 BCLAF1 HNRNPL THRAP3 EEF2 NUCLEOLIN VIM HSPA8 SERBP1 EIF4A1 FKBP3 CACYBP EMD
Column: 42003_2020_758_MOESM4_ESM.xlsx-Table_S2_1-Gene_Name
Caption: recent mass spectrometry-based ‘Localisation of Organelle Proteins by Isotope Tagging after Differential ultracentrifugation’ (LOPIT-DC) study5**2**  Supplementary Data file 2

Paper: PMC6976632
